Gene lists read by software from the paper's tables and supplementary files (Rummagene). Names were converted to human gene symbols, whatever the organism studied; row order is not kept.

Genes (119): ACTG1, ADNP, AIPL1, ANKRD11, ARID1A, ARID1B, ASXL1, AUTS2, B4GALT7, BCOR, BRD4, BRPF1, CACNA1E, CAMTA1, CDH1, CDK13, CDKL5, CDKN1C, CHD3, CHD4, CHD7, CNTNAP1, COL2A1, COL6A1, CREBBP, CSNK2A1, CTCF, CTNND1, DDX3X, DHCR7, DVL1, DYNC1H1, DYRK1A, ECEL1, EFTUD2, EIF3F, EP300, FBXO11, FGD1, FGFR2, FGFR3, FLNA, FOXP1, GLI2, GNAS, HDAC8, HNRNPK, HNRNPU, IFT140, KANSL1, KAT6A, KAT6B, KDM5C, KMT2A, KMT2D, LMBRD1, LZTR1, MAF, MAGEL2, MAN1B1, MAP2K1, MED12, MED13L, NEB, NEDD4L, NONO, NOTCH2, OFD1, PAX8, PGAP3, PGM1, PHF8, PIEZO2, PIGV, PIK3CA, POGZ, POLA1, POLR2A, PPP2R1A, PTCH1, PUF60, RAD21, RBM10, RERE, SATB2, SETBP1, SETD2, SF3B4, SHH, SIN3A, SIX3, SLC26A2, SMARCA4, SMARCB1, SMC1A, SMC3, SOX11, SOX5, SOX9, SPECC1L, STAG2, TBL1XR1, TBX22, TCF12, TCOF1, TFAP2A, TGDS, TGFB3, TGFBR1, TLK2, TMCO1, TP63, TRAF7, TRRAP, UBE3B, USP9X, WDFY3, WDR26, ZC4H2
Column: supptables_hmg-2022-ce-00520-r1_wilson_without_id_ddad023.xlsx-S4-Gene
Caption: had the human phenotype ontology (HPO) terms ‘cleft’ and/or ‘bifid uvula’ (631/13 612, 4.6%) (**Supplementary Material, Table S1**)  Click here for additional data file

Genes (120): ACTG1, ADNP, AIPL1, AMER1, ANKRD11, ARID1A, ARID1B, ASXL1, AUTS2, B4GALT7, BCOR, BRD4, BRPF1, CACNA1E, CAMTA1, CDH1, CDK13, CDKL5, CDKN1C, CHD3, CHD4, CHD7, CNTNAP1, COL2A1, COL6A1, CREBBP, CSNK2A1, CTCF, CTNND1, DDX3X, DHCR7, DVL1, DYNC1H1, DYRK1A, ECEL1, EFTUD2, EIF3F, EP300, FBXO11, FGD1, FGFR2, FGFR3, FLNA, FOXP1, GLI2, GNAS, HDAC8, HNRNPK, HNRNPU, IFT140, KANSL1, KAT6A, KAT6B, KDM5C, KMT2A, KMT2D, LMBRD1, LZTR1, MAF, MAGEL2, MAN1B1, MAP2K1, MED12, MED13L, NEB, NEDD4L, NONO, NOTCH2, OFD1, PAX8, PGAP3, PGM1, PHF8, PIEZO2, PIGV, PIK3CA, POGZ, POLA1, POLR2A, PPP2R1A, PTCH1, PUF60, RAD21, RBM10, RERE, SATB2, SETBP1, SETD2, SF3B4, SHH, SIN3A, SIX3, SLC26A2, SMARCA4, SMARCB1, SMC1A, SMC3, SOX11, SOX5, SOX9, SPECC1L, STAG2, TBL1XR1, TBX22, TCF12, TCOF1, TFAP2A, TGDS, TGFB3, TGFBR1, TLK2, TMCO1, TP63, TRAF7, TRRAP, UBE3B, USP9X, WDFY3, WDR26, ZC4H2
Column: supptables_hmg-2022-ce-00520-r1_wilson_without_id_ddad023.xlsx-S4-Gene_Symbol; supptables_hmg-2022-ce-00520-r1_wilson_without_id_ddad023.xlsx-S4-HGNC_Gene_ID
Caption: had the human phenotype ontology (HPO) terms ‘cleft’ and/or ‘bifid uvula’ (631/13 612, 4.6%) (**Supplementary Material, Table S1**)  Click here for additional data file

Genes (124): ACTG1, ADNP, AIPL1, AMER1, ANKRD11, ARID1A, ARID1B, ASXL1, AUTS2, B4GALT7, BCOR, BMP2, BRD4, BRPF1, CACNA1E, CAMTA1, CDH1, CDK13, CDKL5, CDKN1C, CHD3, CHD4, CHD7, CNTNAP1, COL2A1, CREBBP, CSNK2A1, CTCF, CTNND1, DDX3X, DHCR7, DVL1, DYNC1H1, DYRK1A, ECEL1, EFTUD2, EIF3F, EP300, FBXO11, FGD1, FGFR2, FGFR3, FLNA, FOXP1, GLI2, GNAS, HDAC8, HNRNPK, HNRNPU, IFT140, KANSL1, KAT6A, KAT6B, KDM5C, KMT2A, KMT2D, LMBRD1, LZTR1, MAF, MAGEL2, MAN1B1, MAP2K1, MED12, MED13L, MID1, NEB, NEDD4L, NONO, NOTCH2, OFD1, PAX8, PGAP3, PGM1, PHF8, PIEZO2, PIGV, PIK3CA, POGZ, POLA1, POLR2A, POU3F3, PPP2R1A, PTCH1, PUF60, RAD21, RBM10, RERE, SATB2, SETBP1, SETD2, SF3B4, SHH, SIN3A, SIX3, SLC26A2, SMARCA4, SMARCB1, SMC1A, SMC3, SOX11, SOX5, SOX9, SPECC1L, SPRED1, STAG2, TANGO2, TBL1XR1, TBX22, TCF12, TCOF1, TFAP2A, TGDS, TGFB3, TGFBR1, TLK2, TMCO1, TP63, TRAF7, TRRAP, UBE3B, USP9X, WDFY3, WDR26, ZC4H2
Column: supptables_hmg-2022-ce-00520-r1_wilson_without_id_ddad023.xlsx-S6-Gene
Caption: had the human phenotype ontology (HPO) terms ‘cleft’ and/or ‘bifid uvula’ (631/13 612, 4.6%) (**Supplementary Material, Table S1**)  Click here for additional data file

Genes (12): FBXO11, FGFR3, GLI2, HNRNPK, KMT2A, MAGEL2, MED12, NEB, NONO, NOTCH2, PGAP3, POLA1
Column: supptables_hmg-2022-ce-00520-r1_wilson_without_id_ddad023.xlsx-S7-Unnamed_1
Caption: had the human phenotype ontology (HPO) terms ‘cleft’ and/or ‘bifid uvula’ (631/13 612, 4.6%) (**Supplementary Material, Table S1**)  Click here for additional data file

Genes (11): MED13L, POGZ, POLR2A, PUF60, RAD21, SETD2, SIN3A, SMARCA4, SMARCB1, SOX11, STAG2
Column: supptables_hmg-2022-ce-00520-r1_wilson_without_id_ddad023.xlsx-S7-Unnamed_2
Caption: had the human phenotype ontology (HPO) terms ‘cleft’ and/or ‘bifid uvula’ (631/13 612, 4.6%) (**Supplementary Material, Table S1**)  Click here for additional data file

Genes (6): TBL1XR1, TCF12, TRAF7, TRRAP, UBE3B, ZC4H2
Column: supptables_hmg-2022-ce-00520-r1_wilson_without_id_ddad023.xlsx-S7-Unnamed_3
Caption: had the human phenotype ontology (HPO) terms ‘cleft’ and/or ‘bifid uvula’ (631/13 612, 4.6%) (**Supplementary Material, Table S1**)  Click here for additional data file

Genes (176): ACTB, ACTG1, ADNP, AMER1, ANKRD11, ARHGAP29, ARHGAP31, ARID1A, ARID1B, ASXL1, B3GLCT, B4GALT7, BCOR, BMP2, BPNT2, C2CD3, CC2D2A, CDH1, CDKN1C, CHD3, CHD4, CHD7, CHRNG, CHST14, CILK1, CNTNAP1, COL11A1, COL11A2, COL2A1, COL9A1, COLEC10, COLEC11, CPLANE1, CTCF, CTNND1, DDX3X, DHCR7, DHODH, DLL4, DOCK6, DVL1, DVL3, DYNC2H1, DYNC2LI1, EBP, ECEL1, EDNRA, EFNB1, EFTUD2, EIF2S3, EIF4A3, EOGT, EPG5, ESCO2, EYA1, FAM20C, FBXO11, FGD1, FGFR1, FGFR2, FGFR3, FLNA, FLNB, FOXC2, FRAS1, GJA1, GLI2, GLI3, GPC3, GRHL3, HDAC8, HNRNPK, HYLS1, IFT140, IFT172, IFT80, IRF6, KAT6A, KAT6B, KCNJ2, KDM6A, KIAA0586, KIF7, KIFBP, KMT2A, KMT2D, MAP3K7, MAPRE2, MASP1, MBTPS2, MED12, MED13L, MEIS2, MID1, MKS1, MSX1, MYMK, NEB, NECTIN1, NEDD4L, NEK1, NIPBL, NOTCH1, NOTCH2, OFD1, PAX3, PGAP3, PGM1, PHF8, PIEZO2, PIGN, PIGV, POGZ, POLR1C, POLR1D, PORCN, PTCH1, PUF60, RAD21, RBM10, ROR2, RPL5, RPS26, SALL4, SATB2, SCARF2, SEPTIN9, SETD2, SF3B4, SHH, SIX1, SIX3, SIX5, SKI, SLC26A2, SMAD3, SMAD4, SMARCA4, SMARCB1, SMC1A, SMC3, SMS, SNRPB, SON, SOX9, SPECC1L, STAG2, STAMBP, TBL1XR1, TBX22, TCF12, TCOF1, TCTN3, TELO2, TFAP2A, TGDS, TGFB3, TGFBR1, TGFBR2, TMCO1, TP63, TRAF7, TRAPPC9, TRIM37, TRRAP, TUBB, TXNL4A, UBE3B, USP9X, WNT5A, XYLT1, ZC4H2, ZEB2, ZIC2, ZIC3, ZSWIM6
Column: supptables_hmg-2022-ce-00520-r1_wilson_without_id_ddad023.xlsx-S8-Gene
Caption: had the human phenotype ontology (HPO) terms ‘cleft’ and/or ‘bifid uvula’ (631/13 612, 4.6%) (**Supplementary Material, Table S1**)  Click here for additional data file

Genes (34): ACTG1, ADNP, ANKRD11, ARID1A, ARID1B, BMP2, CDH1, CHD3, CHD4, CHD7, CTCF, DDX3X, EFTUD2, FGFR2, GLI2, HDAC8, HNRNPK, KAT6A, KAT6B, KMT2A, KMT2D, MED12, MED13L, NEDD4L, OFD1, PTCH1, RAD21, RBM10, SETD2, SMARCA4, SMARCB1, SMC1A, SMC3, TGFB3
Column: supptables_hmg-2022-ce-00520-r1_wilson_without_id_ddad023.xlsx-S9-node1
Caption: had the human phenotype ontology (HPO) terms ‘cleft’ and/or ‘bifid uvula’ (631/13 612, 4.6%) (**Supplementary Material, Table S1**)  Click here for additional data file

Genes (29): ARID1B, CHD3, CHD4, CHD7, COL2A1, CTNND1, EFTUD2, FGFR3, FLNA, HNRNPK, KMT2A, KMT2D, MED13L, OFD1, PTCH1, PUF60, RBM10, SETD2, SF3B4, SHH, SMARCA4, SMARCB1, SMC1A, SMC3, STAG2, TBL1XR1, TGFBR1, TRRAP, USP9X
Column: supptables_hmg-2022-ce-00520-r1_wilson_without_id_ddad023.xlsx-S9-node2
Caption: had the human phenotype ontology (HPO) terms ‘cleft’ and/or ‘bifid uvula’ (631/13 612, 4.6%) (**Supplementary Material, Table S1**)  Click here for additional data file

Genes (64): ACTB, ACTG1, ADNP, ANKRD11, ARID1A, ARID1B, BMP2, C2CD3, CDH1, CHD3, CHD4, CHD7, COL11A1, COL2A1, CTCF, DDX3X, DHODH, DLL4, DVL1, DYNC2H1, EFTUD2, EIF2S3, EIF4A3, ESCO2, EYA1, FGFR1, FGFR2, FLNA, GLI2, GLI3, HDAC8, HNRNPK, IFT140, KAT6A, KAT6B, KDM6A, KMT2A, KMT2D, MAP3K7, MED12, MED13L, NEDD4L, NIPBL, OFD1, POLR1C, PTCH1, PUF60, RAD21, RBM10, ROR2, RPL5, SETD2, SF3B4, SKI, SMAD3, SMAD4, SMARCA4, SMARCB1, SMC1A, SMC3, SNRPB, TELO2, TGFB3, TGFBR1
Column: supptables_hmg-2022-ce-00520-r1_wilson_without_id_ddad023.xlsx-S11-node1
Caption: had the human phenotype ontology (HPO) terms ‘cleft’ and/or ‘bifid uvula’ (631/13 612, 4.6%) (**Supplementary Material, Table S1**)  Click here for additional data file

Genes (61): ACTG1, ARID1A, ARID1B, CHD3, CHD4, CHD7, COL2A1, COL9A1, CTNND1, DVL3, DYNC2LI1, EFTUD2, EIF2S3, EIF4A3, FGFR1, FGFR2, FGFR3, FLNA, FLNB, GPC3, HNRNPK, IFT80, KMT2A, KMT2D, MED13L, NOTCH1, OFD1, POLR1C, POLR1D, PTCH1, PUF60, RAD21, RBM10, RPL5, RPS26, SETD2, SF3B4, SHH, SIX1, SIX3, SKI, SMAD3, SMAD4, SMARCA4, SMARCB1, SMC1A, SMC3, SNRPB, SON, STAG2, TBL1XR1, TGFBR1, TGFBR2, TMCO1, TRRAP, TXNL4A, USP9X, WNT5A, ZEB2, ZIC2, ZIC3
Column: supptables_hmg-2022-ce-00520-r1_wilson_without_id_ddad023.xlsx-S11-node2
Caption: had the human phenotype ontology (HPO) terms ‘cleft’ and/or ‘bifid uvula’ (631/13 612, 4.6%) (**Supplementary Material, Table S1**)  Click here for additional data file

Genes (264): ABCB1, ACSS2, ACTB, ACTG1, ADAMTS20, ADNP, AMER1, ANKRD11, AQP7, ARHGAP29, ARHGAP31, ARID1A, ARID1B, ASS1, ASXL1, B3GLCT, B4GALT7, BAG4, BCL3, BCOR, BLM, BMP2, BMP4, BPNT2, BRIP1, C2CD3, CBS, CC2D2A, CDH1, CDH2, CDKN1C, CHD3, CHD4, CHD7, CHRNG, CHST14, CILK1, CLPTM1, CNTNAP1, COL11A1, COL11A2, COL2A1, COL4A2, COL4A3, COL9A1, COLEC10, COLEC11, CPAP, CPLANE1, CRISPLD2, CTCF, CTNND1, DDX3X, DHCR7, DHODH, DLL4, DMD, DOCK6, DVL1, DVL2, DVL3, DYNC2H1, DYNC2LI1, EBP, ECEL1, EDNRA, EFNB1, EFTUD2, EIF2B3, EIF2S3, EIF4A3, EOGT, EPG5, ESCO2, EVC, EYA1, FAM20C, FBXO11, FGD1, FGF10, FGF18, FGF3, FGFR1, FGFR2, FGFR3, FLNA, FLNB, FOXC2, FOXF2, FRAS1, FZD6, GABRB3, GAD1, GCH1, GJA1, GLI2, GLI3, GPC3, GREM1, GRHL3, HDAC8, HKDC1, HNRNPK, HYLS1, IFT140, IFT172, IFT80, IRF6, JAG2, JARID2, KAT6A, KAT6B, KCNJ2, KDM6A, KIAA0586, KIF7, KIFBP, KMT2A, KMT2D, LACTB, LHX8, MAFB, MAP3K7, MAPRE2, MASP1, MBTPS2, MED12, MED13L, MEIS2, MGAM, MID1, MKS1, MMP3, MMP9, MROH7, MRPL53, MSX1, MSX2, MTHFD1, MTHFR, MTR, MTRR, MYH9, MYMK, NAT1, NAT2, NEB, NECTIN1, NECTIN2, NEDD4L, NEK1, NIPBL, NOTCH1, NOTCH2, OFD1, PAH, PARVA, PAX3, PAX7, PAX9, PDGFC, PGAP3, PGM1, PHF8, PHYH, PIEZO2, PIGN, PIGV, PKP1, POGZ, POLR1C, POLR1D, PORCN, PRSS1, PRSS35, PTCH1, PUF60, RAD21, RAD54B, RARA, RBM10, RECQL5, REG3A, RFC1, ROR2, RPL5, RPS26, RUNX2, RYK, SALL4, SATB2, SCARF2, SEC16A, SEPTIN9, SETD2, SF3B4, SHH, SIX1, SIX3, SIX5, SKI, SLC26A2, SMAD3, SMAD4, SMARCA4, SMARCB1, SMC1A, SMC3, SMS, SNRPB, SON, SOX9, SPECC1L, SPRY1, STAG2, STAMBP, STK32B, SUMO1, SYNE3, TBL1XR1, TBX22, TCF12, TCN2, TCOF1, TCTN3, TELO2, TEX11, TFAP2A, TGDS, TGFA, TGFB2, TGFB3, TGFBR1, TGFBR2, TIMP2, TMCO1, TNS1, TP63, TRAF7, TRAPPC9, TRIM37, TRRAP, TUBB, TULP4, TXNL4A, TYMS, UBE3B, USP9X, VAX1, VAX2, WNT10A, WNT11, WNT3, WNT3A, WNT5A, WNT9B, XYLT1, YOD1, ZC4H2, ZEB2, ZIC2, ZIC3, ZNF385B, ZSWIM6
Column: supptables_hmg-2022-ce-00520-r1_wilson_without_id_ddad023.xlsx-S14-Gene
Caption: had the human phenotype ontology (HPO) terms ‘cleft’ and/or ‘bifid uvula’ (631/13 612, 4.6%) (**Supplementary Material, Table S1**)  Click here for additional data file

Paper: PMC10196673
